Paper: PMC11419044
Source: Rummagene, which extracts columns of genes from supplementary tables. Genes are given as human symbols even where the study used another organism, and not in the table's order.

Column: media-1.xlsx-F-Unnamed_0
Genes (315): POLD3, ADARB2, ZMYND11, NR3C2, AKAIN1, DLEC1, TGFBR3, NAGK, PBLD, DIRAS3, TECRL, THEM6, CNTLN, GABBR2, LEAP2, IGFN1, PHACTR1, PKP2, ANXA3, S100Z, RFX6, SEMA6D, HS3ST5, A1CF, XKR3, GNG12, OTOF, XPR1, IL17RA, WSB1, SFTPA1, SERPINB7, POU4F1, CPNE8, AMPH, TOX3, ZNF100, DPY19L1, PABPC1, FAM167A, C4BPA, PTCHD3, LPCAT1, SLC35G5, TMEM121, PITX1, ZNF717, TUBA3C, LRP1B, TP53TG3, BEAN1, RRAGA, IMPA2, EIF2A, CD55, DYM, INHBA, PROS1, GRIK3, MRPL36, AFF4, GYPE, TP53TG3D, RORB, TPTE, ZFPM2, GPR149, POTED, ZNF716, UNC93B1, SNX31, TMEM117, ZFP36L1, LINGO1, FAT3, TBC1D2B, CDC7, NTRK3, GAREM1, PAPPA, ZNF337, PTAFR, CACNG2, C1QTNF9, HAUS6, ANKRD30B, PARP4, PCDH20, MRPS30, CNTNAP3, CXCL14, KCNJ18, PCTP, CAV3, GRIK2, FBXW10, FREM3, LY6K, TIMM23B, HCN1, GK3, GOLGA8M, PSME4, STAU2, ART5, TBC1D32, PKP1, FMNL2, IFT27, BHLHE40, SALL3, CD177, ASCC3, GPR37, CLEC6A, C18orf32, NEDD1, FRG1, KCNT1, LIPT2, FAM86B2, LRRC37B, CDH20, TBC1D2, OGDHL, PLPP3, STARD3NL, CFHR4, NAV1, IPO9, MAPK14, EPHA5, CA4, ROBO2, PFKP, SERPINB11, MME, IRF8, VEGFC, APBA2, NUP35, PHF3, NUBPL, OR1Q1, RAPGEF1, IGFBPL1, COX4I1, OR10Q1, TAFA5, ZNF429, PREP, ADGRF1, ARHGAP5, DLGAP1, RBP7, RUFY2, STIM2, TBX20, NBPF9, DDX11, TSPAN11, MAPK13, SFTPD, NR2C1, FGD6, FOXO6, LONRF1, ALG10, MBD3L1, MPHOSPH8, KDM4E, TUBB8, FRG2C, PCSK5, NRXN3, ADRA2C, CPLANE1, SCLT1, ALG1L2, MTERF1, PSMA1, RHOT1, PDE4DIP, RHD, PRDM1, CRHBP, SPATA31A1, SPCS3, RNF152, ZNF519, RAB18, EEF2KMT, TVP23B, FBXL5, ITGB1, TDRP, TMEM50A, CFHR2, FRAS1, NRP1, ZC3H12A, FOLR3, CYP2C18, NELL2, ADRA2A, CAMSAP1, LRP12, RBFOX1, METTL14, MUC16, PRSS12, CYP26A1, COX11, EDN1, ZNF195, DLGAP2, MC4R, GPR39, AGBL4, SHOC2, EMB, MRPL46, BEND5, PRIM2, TNFRSF21, CLNK, NPAP1, FSCB, OTOP1, FRK, KDM4D, CD180, SMIM20, TRH, FAM90A1, SYT10, PSG9, NMNAT1, ARL6IP6, TSC22D2, TMPO, NIPBL, PDGFA, STX6, KRTAP5-11, MZT2A, MYOF, DRC1, TK2, USP32, GPR31, DRD5, USP24, PRDM7, PRKAR1B, TUBA3D, SSUH2, CADM2, PPP4R2, CIDEA, ALG10B, UNC93A, SLC25A48, TRIM49B, NOG, FOLH1, FAM90A26, CHD9, USP25, LYPD8, EPHA3, FZD1, RDH10, KIF21A, FOLR1, HS3ST1, MC2R, SSU72L6, VGLL2, SCMH1, HLF, KLHL14, EDNRB, ALDH3B2, CRTAC1, SGMS1, RBSN, CC2D2A, HHAT, PDZRN3, KLHL2, SVIL, R3HCC1L, ANXA1, RFK, NDN, HELLS, ACAA1, SPATA31A6, GPC6, CCT8L2, HMX1, MACROH2A1, KYNU, RBPJ, TDRD3, BNC2, KLHL1, RAD51B, OR14I1, GPC5, PIK3R1, DNAJC8, LYZL1, CAPN7
